Paper: PMC7368066
Source: Rummagene, which extracts columns of genes from supplementary tables. Genes are given as human symbols even where the study used another organism, and not in the table's order.

Column: 41467_2020_17406_MOESM4_ESM.xlsx-2017_rearing-tank; 41467_2020_17406_MOESM4_ESM.xlsx-Fig_2b-e-tank; 41467_2020_17406_MOESM4_ESM.xlsx-Fig_3-tank
Genes (5): BAG6, CSPG4, EGFL8, GPSM3, PRB3
